Paper: PMC3735649
Gene lists read by software from the paper's tables and supplementary files (Rummagene). Names were converted to human gene symbols, whatever the organism studied; row order is not kept.

Column: v1.xml-Table_1-gene
Genes (17): DHCR7, CES1, CYP51A1, MVD, HSD17B7, PMVK, INSIG1, PCSK9, LDLR, FDPS, ACAT2, SREBF2, SQLE, LSS, MSMO1, IDI1, NSDHL

Column: v1.xml-Table_2-Gene
Genes (15): CD36, CYP51A1, HMGCS1, LDLR, PCSK9, ABCC3, CYP8B1, SREBF2, ABCG8, CES1, NR0B2, SREBF1, ABCB11, CYP7A1, FAS
